Gene lists read by software from the paper's tables and supplementary files (Rummagene). Names were converted to human gene symbols, whatever the organism studied; row order is not kept.

Genes (33): DDX46 FCGBP ESYT1 COL9A3 WFDC2 GLB1L3 WHR1 MAEA ANO4 UNC5C SCAF8 MYO6 NHLH2 CLIC1 PCYOX1 HYCC1 IL1B FBXL15 CAV2 ESF1 CLCNKB FAM217A SNX27 CRB1 ISM2 SULT1C2 TRPM8 HYDIN TMED2 P2RX4 BACH1 AMD1 PCSK2
Column: 13287_2025_Article_4884.nxml-Table_1-GF_vs_PDLF

Genes (28): GLB1L3 CSNK1D CRB1 CNTNAP3 NUP153 PABPC4 ESYT1 ANO4 UNC5C KCND2 DRD1 KCNQ3 GPC5 CCDC85A STEAP4 MRTFA ZIC2 FKBP8 CNTNAP3B COPS9 SLITRK4 LSP1 PAX6 TEX15 PCYOX1 CECR2 FCGBP SPEN
Column: 13287_2025_Article_4884.nxml-Table_1-Unnamed_5

Genes (32): AMD1 FAM217A CSNK1D KCND2 BMP7 FBXL15 TMED2 DDX46 CLCNKB CHODL SNX27 TSPAN8 NRXN3 TEX15 CECR2 TRPM8 ZIC2 KRT18 PHTF2 STEAP4 LRATD2 RASSF9 MARVELD1 MRTFA CAV2 COPS9 HYCC1 MID1IP1 FKBP8 PABPC4 SNX10 PCDH10
Column: 13287_2025_Article_4884.nxml-Table_1-Unnamed_8

Genes (15): MB COL19A1 SDE2 NOX3 SNRPD1 HSPD1 SLC5A6 PLCB4 RWDD1 PCSK1 XKR7 XPO5 PRSS16 ESPL1 HMGXB4
Column: 13287_2025_Article_4884.nxml-Table_3-Unnamed_5; 13287_2025_Article_4884.nxml-Table_3-Unnamed_6

Paper: PMC12882251
